Gene lists read by software from the paper's tables and supplementary files (Rummagene). Names were converted to human gene symbols, whatever the organism studied; row order is not kept.

Genes (48): ACTN3, AP2A1, ARF1, BCL2L1, BSG, BTBD2, CACNB3, CAPN1, CENPB, CLN6, COL6A2, CORO1B, ETV4, FHOD1, FKBP8, GBA2, GPR137, H1-10, INF2, ITGA5, JUNB, JUND, KAT5, LRP10, MINK1, NHERF2, NUMA1, OAF, PCSK1N, PNPLA2, PPP4R1, PPP5C, PRKACA, PRKCSH, PRRC2A, PXN, RAB11B, RNF40, RNH1, RNPS1, SCAF1, SKIC2, STXBP2, TRIM8, TUBGCP6, TYK2, XAB2, ZNF358
Column: 12964_2019_463_MOESM1_ESM.docx-15-Gene_acronym
Caption: (Stratagene, Agilent Technologies, Santa Clara, CA, USA) was used to prepare phosphodeficient mutants of NFATC**1**  Additional file 1: Table S1. Primers for site-directed mutagenesis in NFATC1. Table S2. Primers for qRT-PCR. Table S3. Novel NFATC1 phosphorylation sites. Table S4. Phosphorylation-dependent differences in the expression of PIM/NFATC1 target genes in PC-3 cells

Paper: PMC6858710
